Paper: PMC6171019
Source: Rummagene, which extracts columns of genes from supplementary tables. Genes are given as human symbols even where the study used another organism, and not in the table's order.

Column: jcav09p3620.nxml--Gene; jcav09p3620.nxml--mRNA_name
Caption: Fold increase of gene mRNAs including PLD1 and AKT3 in LNCaP-AI relative to LNCaP groupAKT3ARBADC-rafK-rasmTORPI3KPLD1S6K1
Genes (5): AKT3, AR, BAD, PLD1, RPS6KB1
